Source: Rummagene, which extracts columns of genes from supplementary tables. Genes are given as human symbols even where the study used another organism, and not in the table's order.

Genes (540): PSD4, SPRY4, ANK3, PTGFR, DUSP1, ZDHHC14, ZNF708, RORA, RFC4, CFAP251, GXYLT1, PCNX2, KPNA5, CRYZ, GPN2, LIPT2, COPS5, PRDM1, SOX13, SLC4A8, ZNF264, LYPLAL1, ELAC1, EXOSC4, CUL9, GPATCH1, RAP2C, GRAMD1B, TFEB, CDC73, NLRC3, SCN1B, RBM38, ZNF789, FNDC5, MPG, RIC8A, PRKD2, ANGEL1, RBM48, SQOR, GRAMD2B, FANCL, RSPO3, ITGB2, NAGA, DOCK2, USP30, CCNE1, FUCA1, MEST, UBXN8, ZNF701, ATPAF2, CRMP1, CH25H, KCNN4, SLC39A7, EYA2, CDKL5, FCGR3A, STAC, CDH2, CTU1, AK9, GAB2, EXTL2, LRRC75B, MBNL2, SFI1, FAM120B, SHROOM4, CYRIA, LRRC23, ERO1A, EEF2KMT, IPO11, TREM1, ENGASE, SMAD9, EEF1AKMT2, NCF2, MATCAP1, CYP4X1, HSF1, C1QA, FGF9, ANAPC1, BMP6, C5AR1, FAM199X, CTH, DUSP10, ANGPT1, DMPK, INTU, BUD13, SERAC1, SUPT3H, GPRC5B, CERS4, DTL, SH3BGRL2, SLC43A3, KCTD16, TIAM1, HYAL3, GAN, HAS2, TCN2, GPR34, CCL13, TSEN2, TYMP, ZFP36L2, MCF2L, ASF1B, CROT, APOM, CXCL5, NXPH3, SLC26A8, TFAP2A, SLC25A14, KDM7A, DNAJC17, HMMR, DUT, PPWD1, PEG10, LPCAT4, FMNL1, TRIP13, EID2B, PPP1R8, F3, PLEKHF1, SARS2, BLZF1, VRK2, CD163, MYC, ATG4A, PNMA8A, RC3H1, MESP1, STOML1, NOAZFP, SWI5, PCDHB15, BRIP1, ZNF776, TTC33, DCAF11, CXCL2, PIK3R4, WLS, ZNF780A, AMIGO2, FAM107A, ADGRL2, S100A9, NDRG4, L3MBTL3, CAV2, TMEM204, IFIH1, ZNF354B, APEX1, ZBED11, SPG11, FIGNL1, HOXC6, MCPH1, PEAR1, ACOT11, DNAJC11, PARP10, SLC46A1, DGKI, TYROBP, CELSR3, HSD11B1L, TMEM229B, ADAM9, FANCA, ZNF213, CMC2, FUNDC1, AKAP8L, NPRL3, UBE2W, PPP1R3B, SGO1, THSD1, ZFAND2A, NDUFAF4, LASP1, TBX2, ARHGAP30, HMCN1, NUDT22, C17orf67, MLLT11, PRIMPOL, COMTD1, THBD, WWOX, DNAH7, ATP1B1, C1QB, S1PR3, GPRC5C, CAPN10, ZNF205, YTHDC2, MED17, RMC1, KDM4A, PIK3R2, MED30, SOAT1, CPM, FGF10, RGS7BP, HOXA3, ZNF502, POLL, IDNK, TTC32, CD83, ECHS1, MRPL13, SIAH1, B4GALT4, PRPS2, SMYD5, COMMD9, TMEM68, SPINK13, DDX19B, ASF1A, EFNA5, KIF13B, SLA, SELENOT, ASAH2B, BANP, HDIP1, USPL1, RTKN2, BDKRB2, CRPPA, PHLDA1, TARS2, MARF1, SERGEF, STAMBPL1, ZNF567, SVBP, PLA2G6, ZNF444, TNFSF12, HHAT, C1QC, PFKFB2, PC, MGP, ETV1, FGGY, ZNF146, PODN, IL20RB, TANGO2, GTPBP3, ENO2, DHX32, GPR68, BID, ZMYM1, DGAT2, SERPINB2, LIPC, HLA-DQA1, ZFPM2, SPRED3, TRO, LAMTOR4, ARHGAP26, ARL6IP6, CDCA3, PLAT, ZNF641, PIGL, FAM149B1, HGF, PIGA, FTSJ1, SLC25A25, USP31, PRTFDC1, CNOT4, HTRA3, ADAMTSL5, XRCC2, SUGCT, SLC12A9, MAD2L1, NAF1, NUDT18, LRRC2, RCAN1, SBSPON, FCGR2A, MRPL12, MSI2, VNN1, LAPTM5, C11orf96, CORO1B, CPSF1, SOX6, FDXR, HLA-DRB1, LOXL3, IMPA1, GPM6B, ABCB7, TFIP11, ZFP82, KLHL20, MSH2, EFHB, BCL6, SNX10, SAMD12, MIA2, IFI6, DISP1, ZFP3, ZNF775, TRIM14, TINAGL1, C2orf42, SIM2, GALNT7, NFKBIE, XTBD1, OXTR, DOP1B, DUSP3, SYNPO, PATL1, DSP, PTAFR, NRIP2, GTPBP10, SLC25A33, ZNF792, SLC22A4, COXFA4L3, MON1A, SLC46A3, UBQLN4, BLCAP, FLOT1, GALNT12, COL15A1, ZNF577, COL11A1, GPR157, TXNRD1, ANTKMT, WDR73, C9orf72, STON1, LCP1, POLR3E, S100A8, CYBB, YJEFN3, DHX33, CD74, INTS1, RNF25, PSME2, SKAP2, RTL10, GAB3, KYNU, RAD50, ATP13A3, FAM149A, TBXA2R, ERCC2, MAP2K5, IFRD2, PRSS12, ZNF689, RNASE1, TTC7B, GPHRB, CNTN3, C3AR1, ZSWIM8, JADE1, MGARP, GPCPD1, NR4A1, ZNF582, SP2, GEMIN2, SERTAD3, PEMT, RBP4, RMDN2, VPS37B, EMX2, ATXN7L2, EVA1C, SLC16A9, MADD, FCSK, SVIL, TMEM176B, TRAF1, GCDH, TENM3, SPRTN, MMP9, AGRN, PRXL2A, XPO4, TRIM41, VSIR, PIANP, SAE1, FBXL8, GDF11, NACAD, PCDHGB6, ZNF133, GIT2, SUMO2, METTL1, CD40, CCR1, FKRP, CDA, PARS2, POLG, SNX16, FCER1G, PPP1CA, MVB12B, WNT2, TMEM71, PRR11, BBS5, PARPBP, ZNF808, NCKAP5, TSLIG2, ID3, ZBTB3, ZNF282, CCNE2, TBC1D24, ELOVL4, MMP1, TAPBP, ITPA, ZBTB10, MAP1S, NEK8, CD84, FPGT, CXCL14, MASTL, MIPEP, COMMD8, COQ3, ODAD2, TRIB3, RANBP10, APLN, ZGRF1, ADAMTSL4, DNAJB6, ACACB, FCRLB, SDHD, SPOPL, SLC9B2, TPRA1, MYLIP, ITGB3, TARBP1, GDPD3, SMAD4, DHX37, KIF3A, SLC25A26, CRISPLD2, ENPP4, CRYBG3, ZNF660, CHADL, LTBP4, AKR1C1, CHI3L2, TOMM5, DOK6, DUSP5, MILR1, MED7, STEAP1B, LBP, MBP, RMND5B, GATD3, ST6GALNAC5, PRDM16, PRKAA2, ARL15, KCTD1, ITGA8, STARD9, MTHFD2L, PID1, CDC25A, SAXO6, TMEM14B, GAS7, INSYN2A, PIGQ, RNF182, CCDC152, ADAMTS3, SLC10A7
Column: CTM2-13-e1232-s002.xlsx-Table_S6_-_foot-Unnamed_0
Caption: 416 DEGs (defined as ±1.5‐fold change, p < .05) were identified (Figure 2A, Table **S1**)  Supporting Information  Click here for additional data file

Genes (70): TSC22D1, SERPINF1, CYP1B1, INSIG1, RBP4, MT2A, NPM1, ADIRF, ZFP36, SFRP4, CLU, ANXA2, COL1A1, HES4, ELN, NR4A3, HSPA6, DNAJB1, CYTL1, SMOC2, RARRES2, TUBA1B, QSOX1, PLA2G2A, COL15A1, SERPINE2, SPARC, CREB5, INHBA, HSPA1A, HSPH1, CTSK, THBD, COL1A2, RPS4Y1, STMN1, PTGDS, IFI27, LGALS1, HMOX1, RDH10, CHI3L1, IGFBP3, HMGN2, SFRP1, PENK, GEM, CXCL12, GREM1, STMN2, GSN, TNFAIP6, PCOLCE2, ATF5, KCNMA1, FOS, IGFBP5, PDGFRL, AKAP12, LUM, CCN2, HSPA1B, THY1, HES1, COXFA4L2, FBLN1, BGN, PGF, MT1E, SEMA3C
Column: CTM2-13-e1232-s002.xlsx-Table_S7_-_Top_scDEGs-Row_Labels
Caption: 416 DEGs (defined as ±1.5‐fold change, p < .05) were identified (Figure 2A, Table **S1**)  Supporting Information  Click here for additional data file

Genes (993): MT-CO3, ARID5B, AHSA1, RPL22L1, CRYAB, ACKR4, SNCG, ACTB, LRRC2, COL6A1, TCF4, PXDC1, SKP1, SRGN, RAD23B, RPSA, UBE2B, ARL4C, LSM3, TENT5A, CDC42EP3, ITPRIP, ZNF703, OSR2, ATRAID, LY96, EIF3D, KLF6, SMS, RPS19, FOSB, C1GALT1, SLC4A7, RNF24, CFD, CCN2, TIMP3, PDE5A, ATP6V1F, HMGA1, HTRA1, RAB13, SRGAP1, LOXL1, UBE2E2, FSCN1, INHBA, COL12A1, DBI, RCAN1, PTN, CRLF1, CIRBP, HSP90AB1, SH3PXD2B, METRNL, ATP5F1B, SOCS3, C11orf96, POLR2J, SERPINE1, SH3D19, ABLIM1, KRT10, CD59, GSTP1, FCGRT, EEF1A1, ID3, IMPDH2, NSA2, SEMA4C, C1R, LMO7, LRRC32, PLAAT3, DKK3, HNRNPC, HINT1, ATF3, SNX9, CDCA2, ZFAND2A, CCDC80, CENPW, PDGFD, ATP5MC2, PAM, NEGR1, OLFML2A, TUBB6, ITGA11, PTGS2, HNRNPA0, AKAP12, BST1, PTMA, RAMP2, SRSF2, DPP7, MEDAG, GAA, ANTXR1, HEXB, FAM20A, SPSB1, VAT1, H2AZ1, LGALS3, PPIA, MAP1B, SCARA5, OAF, SEMA5A, EMP1, BRD2, GNPTAB, CALU, FXYD5, GAS6, RPLP2, COPZ2, HNRNPA1, S100A4, ABI3BP, GOLM1, UAP1, RPL5, DDX24, AP2S1, RBM39, HMGB1, RPL6, DNAJB4, CD151, COX6A1, TPI1, JUND, RPL39L, LXN, TGFBR3, DUSP1, ITGB1BP1, DNAJB6, PPP1R14B, FST, AMD1, FKBP1A, SVIL, IFITM3, SDF4, PTTG1, SECTM1, HSPA8, DLX4, CLK1, PDIA3, EIF3J, CKS2, IDS, HSPA6, CCND2, PRRX1, HMGCS1, TGFBI, TAF13, NDUFB2, CRIM1, MAP2K3, GLRX, MAP1A, FHL1, RPL7A, THBS2, FOXP1, RPL10A, RNH1, MGP, RPS21, STMN2, ITM2B, UBA52, SMOC1, NPM1, MYL6, KDSR, BCL3, MRC2, NUTF2, HEXIM1, UBB, DEPP1, SYNJ2, PTMS, SASH1, IGFBP4, TKT, EEF1D, TFPI2, NBL1, RPS4Y1, ARL4D, DUSP4, EIF4A2, GREM2, DDX3X, RPL15, PEBP1, NUFIP2, FMOD, GABARAPL1, BRI3, IGFBP7, FOSL1, SOD2, NFKBIZ, KLF9, FOXC2, JUN, EIF4B, CST3, UBE2E3, SEPTIN7, RGS3, PFKFB3, TCEAL9, ADAMTS1, ANXA2, NDUFAF3, ELN, RBP4, ZFAND5, RAB31, GPRC5A, LDHA, RPL19, TUBB4B, NOVA1, ITGBL1, SGCE, BIN1, BCL7C, ADGRD1, MT-ND2, RPS26, BNIP3, PYCARD, LOX, FNIP1, TAGLN, ARPC1A, PRCP, MT1M, KDM6B, GOPC, CDC25B, MARCKSL1, COL6A2, SCUBE3, PMEPA1, GYPC, CCL2, HSPD1, RPS14, MYC, GDF15, RPL26, HES4, TPGS2, DAD1, SAP18, KCNJ15, PFDN5, EIF1AX, COL14A1, ATF5, PKM, VEGFB, NDRG1, PAPPA, CHID1, RPL4, PMP22, STMN1, LIMS1, ISM1, FNIP2, SOX9, HSPB7, SVEP1, GNG11, ATP2B1, DPYSL3, LBH, ST13, ATP5MK, COX7A2, LIMA1, GLIS3, ZBTB20, TUBB2A, SEMA3C, NFIB, IDI1, SOX4, HTRA3, LSP1, FOS, PTGIS, KCTD12, KANK2, RARRES2, C16orf89, ERRFI1, LDHB, MAP1LC3A, MXRA7, NFKBIA, STK17A, HRH1, TIMP2, HMGN1, HSP90B1, ITGB8, RPL41, THBD, RGMB, CAV2, HSPE1, PTGDS, ZFP36L1, CALM3, HSPA5, EGR1, ADIRF, GNPNAT1, TSPAN4, MRPL14, MT-CYB, RAC1, PCBD1, RHEB, CAPZA1, CREG1, MEST, VDAC1, PDCD5, CLDN11, TSC22D1, TMEM233, CDKN3, AP3S1, MYL12B, BIRC5, CLCF1, NPDC1, CTSF, TGFBR2, TIMP1, CFL1, MT-ATP6, PHLDA3, PCOLCE, RPS15, ESD, RTN4, ZFP36L2, VKORC1, TPM2, HSPB6, PALLD, SRM, DPYSL2, MTPN, ADH1B, SRPX, RPS5, CKS1B, MAP1LC3B, COX4I1, BCAT1, GADD45A, PLEKHO1, ARRDC3, RHOBTB3, GREM1, RPS13, PHLDA2, RPL14, LUM, IGFBP3, RPL36AL, RPS27A, CREB3L1, SPARC, P4HB, OLFML1, LAMP1, VEGFC, HIPK2, ANP32B, PENK, KAZALD1, HSPH1, PDPN, INSIG1, CLTB, CCDC71L, B4GALT1, RPL13A, PPP1R10, HSPA1A, YWHAE, CCNL1, UBC, NICOL1, CD164, COL1A2, BASP1, CD34, GLUL, CHI3L1, CXXC5, XBP1, NUPR1, MMP14, C12orf75, CTSZ, NNMT, FABP5, NDUFB6, PRDX3, CAPG, COX20, RBBP6, PODXL, TM4SF1, RPL30, IFI16, REX1BD, CD63, TPM3, RPL13, RPL37A, JARID2, CYBRD1, PLD3, H3-3B, PAICS, RPS7, FUS, SELENOP, RPS16, ARC, SLC39A14, CEBPB, VCAN, FGL2, BTF3, UCHL1, COX7A1, BOLA3, COL3A1, JPT1, PFN1, TXNIP, DKK1, CSTB, CXCL2, HMOX1, KLHL21, NTRK2, PGF, CHLSN, TIPARP, CSRNP1, IFRD1, CEBPD, EGFL7, RHOA, RPL38, MT2A, HSPA1B, SFPQ, SEC61G, PSAT1, CYP1B1, PABPC1, TMSB10, GAS1, CTHRC1, LITAF, COXFA4L2, CDKN1A, SERP1, ATP5MF, FN1, AVPI1, KIAA0930, YWHAZ, OLFML3, MAFG, S100A6, CD55, RPL9, KLF4, PTX3, RPL7, RAB32, ABL2, FSTL1, CITED2, TUBA1C, SLC39A8, MARCKS, HLA-B, EPHX1, SLC38A2, CTSD, NAP1L1, TRAM2, EFEMP1, ENO1, APBB1IP, IL32, C6orf62, NMB, PRDX6, THBS1, TXN, HMGN2, S100A16, RAB7A, SPTBN1, SERPINF1, PROCR, COL4A1, EIF3E, RPL8, MFAP5, IFI27, TOP2A, KCNE4, PLA2G2A, PCYOX1, MMP24OS, SRSF3, DYNLL1, CTSK, PLP2, SKA2, PLPP3, POLD2, PNRC1, CYCS, AKR1C3, SLC7A8, ODC1, RRAS2, RSRC2, MT1E, CXCL12, BDKRB2, GEM, ACTN4, ADAMTS5, FXYD1, IGFBP5, IER2, SBSN, MXRA8, HIGD1A, MT-ND3, DHRS3, VAMP2, TNXB, COL15A1, MYLIP, AKR1C2, SLC25A33, RPS29, MKNK2, RPL35A, RSRP1, COX5A, SERF2, RPS3A, IFITM2, NPR3, ANGPTL4, MET, PPIC, ZFP36, CA12, PDGFA, RPL34, LSM5, SERPINE2, NR4A3, PRSS23, IER3, NPC2, TMEM167A, AHNAK2, CRIP1, MDK, VIM, GJA1, COPS6, JMJD1C, THY1, ZYX, MFGE8, KLF10, SH3BGRL3, NUCB2, ACKR3, LOXL4, ATP5F1E, MGST1, IL11, TMBIM4, HLA-A, CPB1, SMOC2, SRSF5, PNRC2, WSB1, IGFBP6, CYGB, HK2, LTBP1, TMEM106C, FAM3C, VEGFA, FABP3, RECK, CLIC4, SMARCD3, RPS8, RPL11, EPAS1, PLAC9, TXNDC17, CCND1, ANXA1, EIF3F, SERPINH1, DRAP1, SDCBP, SLC3A2, SFRP4, CALD1, RPL37, GOLIM4, BBLN, IL1R1, ENPP2, GCLM, FHL2, RPL36, LRP11, MT-CO2, DAB2, CKAP4, IL13RA2, CREB5, CTSL, RAET1G, QSOX1, CHI3L2, C1S, GSN, FBLN2, GFRA1, EIF5, FLRT2, WTAP, PALM, IER5, PPDPF, MCL1, BAIAP2, SPATS2L, ACYP1, GPNMB, CALM1, CNN2, SLC30A1, SMIM19, TUBB, SPAG9, FBLN1, YWHAH, LMAN2, POLR1F, ECRG4, ACTG1, SPRY2, SNAI2, NTN4, RPL28, LEPR, CCN1, ARPC2, PDLIM4, GALNT1, UQCRB, DCN, CHSY1, MAT2A, IFI6, MDH2, EGFR, FGFR1, HSPB8, RPL32, EIF3L, EIF3H, ATP13A3, SLC7A5, TRIB1, RPS24, H2AZ2, STEAP4, MYDGF, PCF11, CD9, HM13, DSTN, ANXA4, PRDX4, LMO4, CETN2, RGCC, SAT1, FBXO32, RPS10, HES1, SFRP1, TUBA1B, ADM, CCN5, TYMS, LY6E, RPA3, SIRT1, RHOC, RPL22, NR4A2, FKBP9, ELL2, UBE2S, RPS23, SVIP, FGF7, RPS28, DDX17, TK1, LHFPL6, PLAUR, CD99, KDELR2, NME4, CYB5R3, EEF2, NUDT1, JAG1, NDUFA6, MGAT1, CYTL1, RPS27, BMP4, NR4A1, RAB27B, GADD45B, RPL27A, S100A11, VGLL4, MITF, SIRAL2, PCLAF, S100A10, XG, TGIF1, SLPI, PSAP, STOM, KLF2, CELF2, DDAH2, DUSP5, PRDX1, MZT2B, CRIP2, FLNA, ARL6IP5, TNFRSF12A, TCEAL7, BTG1, IGBP1, RPL18A, ID1, NME1, SCX, RPS9, AKR1C1, UQCRH, COMP, STAT1, SGK1, DNAJB1, LTBP2, EMP3, TMSB4X, MSX1, HAS2, TSPO, ARPC1B, BST2, GGH, BAG3, UPP1, CADM1, AHNAK, DRAM2, ANGPTL2, BSG, SKIL, HLA-C, SERPING1, FOSL2, MT-ND5, LMNA, SEPTIN9, DPP4, RPL18, YWHAG, TNFAIP6, COXFA4, PHLDA1, RPL23A, TUBA1A, DUSP6, EIF5A, LHFPL2, PIGT, PAMR1, HAS1, RPS6KA2, COX8A, B2M, ARL6IP1, CEMIP, HSP90AA1, MRPL18, SQSTM1, SLC25A6, SERTAD2, HERPUD1, ZNF395, NHP2, RPL31, CYSTM1, HSD3B7, NOTCH2, TPM1, EEF1B2, CAV1, RACK1, NEU1, DLX3, SCRG1, RAN, CD81, TOMM7, ATF4, GUK1, RPS6, H1-0, KCNMA1, CD248, PSMG3, RPS15A, YWHAQ, G0S2, RYBP, MGLL, RPL35, EBF1, PODN, CTSB, MMP2, ID2, JUNB, MBP, TMBIM1, SOBP, PDLIM5, PEA15, ENAH, CDH13, RPS18, TMTC1, TWIST2, ID4, HSPB1, CMKLR1, EGR3, SLC25A5, RBM3, FTL, MYLK, LGALS1, ANXA5, DTYMK, GOLGA4, CALM2, BHLHE40, POSTN, PDGFRL, COL1A1, HEG1, PGAM1, LMCD1, RPS2, CALR, CLMP, PLEC, POLR2L, CSTA, LRP1, MT1X, RPL23, MOXD1, RPL21, FBN1, TMEM59, ANKRD28, DHFR, OGN, CYBA, PPFIBP1, RPS12, ACAN, COL6A3, CERCAM, CKB, RANBP1, MORF4L2, CD276, HMGB2, DNAJA1, RDH10, HNRNPA2B1, BTG2, UQCRQ, YBX1, CHD1, GAPDH, IL7, SNX21, SLIT3, PPIB, RPL10, PEG10, SPHK1, EIF4A3, DDX21, DDR2, DDX5, CLU, LSM4, COTL1, SERTAD1, CKAP2, RND3, MAFB, PLXDC1, SOD3, ARHGAP29, PPP1R15A, SLC25A3, MFAP4, RPL3, PCOLCE2, RPS3, BGN, RBPJ, CD44, GRN, PDGFRB, UGDH
Column: CTM2-13-e1232-s002.xlsx-Table_S8_-_All_scDEGs-Row_Labels
Caption: 416 DEGs (defined as ±1.5‐fold change, p < .05) were identified (Figure 2A, Table **S1**)  Supporting Information  Click here for additional data file

Paper: PMC10068310 (part 2 of 2)
